Paper: PMC9822106 (part 92 of 178)
Source: Rummagene, which extracts columns of genes from supplementary tables. Genes are given as human symbols even where the study used another organism, and not in the table's order.

Column: pcbi.1010761.s009.xlsx-Epi_GEMs-V2707
Genes (43): ATP6V1B2, GSN, RGS9, SMURF2, ST8SIA1, PPP1R3D, FRMD8, ZNF786, GPX3, NOL12, DBF4, CKS2, ZNG1E, ZBTB43, ZSWIM9, MICA, B4GALT1, TAS2R14, NDRG2, PAK1, CENPV, MTERF1, TMEM161B, FHIP1B, NUDT17, TNPO3, LINS1, DCTN4, INSR, HYPK, USP49, ZNF765, KRT15, MADD, TAF1C, IGHMBP2, TAF6L, CDC14A, CCDC18, CA13, DHRS1, ABHD17A, TIE1

Column: pcbi.1010761.s009.xlsx-Epi_GEMs-V2708
Genes (46): ATP8A1, TNFRSF18, UBQLN2, APOM, USP38, UBE2V1, CENATAC, MAN1C1, CCL20, DDIT4, PSMA6, ENC1, IQSEC1, GPR137B, TMEM140, BANP, TRIB2, FYCO1, CDAN1, SPIDR, BCL2L1, PPTC7, DDX10, ZNF280C, MS4A7, ACER3, CHD8, C5orf22, TMEM244, TRIM8, TTL, MAGEH1, MED16, SEMA4A, SNCA, CCL4L2, SWSAP1, SPINK6, RTP4, USP6, SENP7, RUBCN, SEC23A, RBP1, FCGBP, AFTPH

Column: pcbi.1010761.s009.xlsx-Epi_GEMs-V2709
Genes (44): PPM1N, SLC7A6, CAMK2G, SFXN5, GPRASP1, RNASEK, KANSL1, MRPL38, NBPF14, SVIL, HOXD8, NAP1L5, MAP4K5, CLEC2D, H1-3, SLC2A6, PXK, RGS16, HS3ST1, DRAM1, TGFBRAP1, ZNF780A, ANXA3, ARL4A, IFI44, PAQR7, LAYN, RECK, ZNF641, EXOC8, MT1M, WDR89, ATXN7L3B, RANBP10, SETD1B, KRT4, POLL, TMEM229B, UBOX5, TNFAIP3, ESYT2, ARL8A, ZBTB10, AP5B1

Column: pcbi.1010761.s009.xlsx-Epi_GEMs-V2710
Genes (45): NSUN3, YLPM1, POLH, ABHD14A, ACRBP, DRAM1, LIMS2, TRIM35, RAB11FIP4, NAIF1, IER5L, MAPDA, GPX3, ZNF266, ZNF707, VPS26B, ALG13, PIK3R3, PPP1R15B, CNFN, MED15, FAM184B, COLGALT2, ELMOD3, ABCA5, GABRP, COG5, SAMD1, EFEMP1, CACUL1, IL36G, GPATCH2L, GON4L, ST3GAL6, XPA, CLEC10A, EPG5, CCDC142, PXK, VPS11, SLC25A38, SLC37A3, FRMD4B, AP1S3, LINS1

Column: pcbi.1010761.s009.xlsx-Epi_GEMs-V2711
Genes (45): LMTK3, DENND4B, FOXO1, BDKRB2, ARPIN, SNRK, MTREX, EDRF1, ZC3H12A, SENP1, SLC7A7, TYMP, PRKAR2A, SORBS2, AP4S1, HDDC3, BMAL1, ABCG1, VAMP4, ZNF25, ZNF562, MTG1, FKBP15, CALHM6, RUFY1, GSE1, ZNF678, MPP1, ZNF517, STXBP5, DRC12, TAB3, DISC1, SNTB2, USP19, NBN, CLCN6, PATL1, CTSD, ULK3, MCOLN1, FILIP1, NSG1, ARSD, ATP2A3

Column: pcbi.1010761.s009.xlsx-Epi_GEMs-V2712
Genes (46): MNDA, TIGD7, ZNF41, POU2F1, DGKA, ATF7IP, NIPBL, BCAS3, ZNF562, USP6, ZNF675, DEPP1, KLHL8, GBP3, LGALS2, SLC25A20, PPP1R10, C21orf91, BRD1, PHKG2, C2orf76, ZNF839, PIKFYVE, SP4, ZNF583, IFI30, TREM2, ZBTB18, CBR4, CDKN2C, VPS13C, PABIR2, SLC35E1, PDE4A, ZNF587B, BTN3A1, KIF2A, RPRD1A, FLOT2, ZSCAN26, AGMAT, ITGA6, ATF2, UNKL, PHTF2, ANKZF1

Column: pcbi.1010761.s009.xlsx-Epi_GEMs-V2713
Genes (44): GPS2, APBB3, WBP1, MYO7A, OTUD3, TCF20, IRGQ, LENG8, ARID4A, TCIM, ZXDA, APC, POLD4, NSUN5, TXNRD1, DEPDC5, IL1A, ZDHHC20, MAP4K4, AKAP8, ZNF765, BEX3, TTC33, BORCS5, ZNF100, MMS22L, PFKFB3, CMIP, RCAN1, NCF1, RUFY1, RCOR3, FKRP, ITPR1, MSMB, PLCG1, XYLT1, LIPH, HSD17B7, CREB5, HMBOX1, SERPINB13, INTS1, USE1

Column: pcbi.1010761.s009.xlsx-Epi_GEMs-V2714
Genes (46): INO80D, TAF8, CLDN15, TRPV2, C9orf72, ZNF529, METTL16, ACOT7, SPN, KRT15, LYSMD3, ZNF747, NAA30, MTF1, PTGES, TBP, TLNRD1, UBR3, MAN2C1, PANK4, NECTIN4, DDIT4, TMEM135, CTSO, VCAM1, CPSF2, UBE2C, NRP2, POU2F1, S1PR3, GDPGP1, PDZD8, CATSPERG, ZNF644, TAF1A, FANK1, STC2, ACSS1, CFAP410, ITPRIPL1, CMTM2, EBLN2, C21orf91, ZBTB24, CCDC32, POLG

Column: pcbi.1010761.s009.xlsx-Epi_GEMs-V2715
Genes (42): PHLPP2, SETDB1, SHTN1, AP5B1, ATF2, MYO5A, CCDC184, STC1, CPAMD8, STRADB, BBS9, LRRC27, SLC7A7, AREG, EP300, KBTBD2, PECR, DENND11, ZNF583, PEX1, PIAS2, DGKQ, RP2, IL7R, NUDT16, CDK5RAP1, CRY1, C5orf22, SDC1, TLR1, CREBBP, FAM193B, DPP8, TENT4B, MT1M, VCAN, TLR8, BMF, ANKRD42, MICU2, SAMD1, ITGB6

Column: pcbi.1010761.s009.xlsx-Epi_GEMs-V2716
Genes (43): SDR16C5, ABHD5, MANBA, MED23, EDRF1, HEMK1, PEX39, ABAT, DNAJB1, CTBP1, FSTL1, SEL1L, MAVS, INTS15, VILL, IGF2R, NGLY1, RAP2C, LPIN2, TM4SF1, RNF141, FAM76B, PEX1, SDC1, GTF2IRD2B, H6PD, RSKR, BLOC1S3, CCNYL1, KLHL17, PRRT2, MAP4K4, BKGD, SAMD8, AMTN, GSK3B, FOLR2, MYSM1, PDZD8, TULP4, GK5, SWSAP1, CLCN6

Column: pcbi.1010761.s009.xlsx-Epi_GEMs-V2717
Genes (46): ADNP, FXYD3, RAD17, XIAP, MAVS, ZNF280D, ANKRD49, ASNS, JAG2, PI3, ACVRL1, JCHAIN, PTPN9, S100A11, FOXJ2, POMT1, IGHMBP2, SLC17A5, ZNF587, ZNF14, ZNF107, KRT18, TMTC2, IL1B, FIZ1, FRMD8, VNN2, IER5L, ZNF816, PROSER3, PAN3, TRIM39, ARMCX4, DST, TLE3, FASTKD5, TRAF5, NOP9, NAMPT, TMEM62, IDE, INTS1, ATP6V1B2, ACKR3, KIF20B, USP49

Column: pcbi.1010761.s009.xlsx-Epi_GEMs-V2718
Genes (46): SAP25, LAMP3, RALGAPA2, RRN3, NCOR2, RAPGEF3, H1-2, ATP13A3, SP140L, SPG11, ZBED5, ALDH1A1, RNASEK, EGFL6, CNOT6, H4C3, ELMO2, YPEL4, ANKRD49, MYL1, PHLPP2, PLEKHM1, TRIM25, SESN2, ZHX3, MSL1, ISG15, FZD10, ARMC2, RTP4, GPR160, SLC2A1, DFFB, NDOR1, TAB3, ROBO4, RNF103, SAMD1, FBF1, FBRSL1, TRMT13, DSE, TBC1D31, PDP2, MPZL3, C2orf76

Column: pcbi.1010761.s009.xlsx-Epi_GEMs-V2719
Genes (40): ARAP1, PABIR3, NPPC, OTUD3, TMEM60, VPS54, ARHGEF3, MYO1F, JUNB, CCAR2, USP38, PDK3, ZBTB40, BATF3, FURIN, NR4A1, RANBP6, BLTP2, ZNF292, NPC1, RPS3A, MEF2A, MAL2, ZC3H6, ASPHD2, TRPS1, NCF1, RFX7, ZXDC, STRN3, TMEM120B, BLOC1S3, MAP3K3, PEAR1, APAF1, SIRT1, POLH, TK1, MT1H, ZNF561

Column: pcbi.1010761.s009.xlsx-Epi_GEMs-V2720
Genes (45): FCHSD2, LGALS3BP, FNDC3A, HSPA2, SPATA13, SLC25A40, ECM1, MMP23B, NRGN, ABHD13, ALG13, ZNF280D, TUBA1A, MDK, BAG5, F8A3, NPIPB5, PBX3, WDR59, LY6G5C, CCNT2, PHLDA1, EDEM3, ZNF222, UQCC5, ZNF669, TGFA, NUDCD3, HBEGF, KRT19, RGS16, BLOC1S6, DHX38, SCAPER, RC3H1, MAL2, GSTP1, SLC26A2, MAPK14, CEP85L, CYP27A1, NXF1, PPM1A, GLUL, RNASEK

Column: pcbi.1010761.s009.xlsx-Epi_GEMs-V2721
Genes (41): THAP2, RASGEF1B, MT1X, SMCO4, NIBAN2, KLHL15, SLC10A7, TYMP, ZNF736, CNOT6, NECAP1, SERPING1, DCAF1, ZNF554, MSL2, PI4KA, CRTC3, JUP, WIPF3, FBXW4, EGR2, EVI5L, KANSL2, ZSCAN9, TOB2, IPMK, ASTE1, NUSAP1, RANBP10, H4C8, PIK3R3, ACTR3B, TET2, UGGT1, NBPF12, APMAP, KCTD13, RFX7, CD226, IRF9, BCL11A

Column: pcbi.1010761.s009.xlsx-Epi_GEMs-V2722
Genes (45): EHF, GNS, SRGAP2C, EPHB6, ZNF292, TARS3, RCHY1, PRPF39, CRTC3, EPS8L1, ADAM17, PIGA, TPRG1, ETV7, ING1, ZNF830, SLC38A12, WDR83, CLIC3, TRPM7, FOSL2, MRNIP, RPRD1A, GALK2, KIFC2, CFAP20, CEP192, SYP, SHTN1, BEST1, HSPA6, LYN, ZSCAN25, MBD5, TNF, ITGA1, ADAP1, NFX1, ZBTB33, BRD1, A2ML1, S100A4, FOS, ARAP1, ATP6V1E2

Column: pcbi.1010761.s009.xlsx-Epi_GEMs-V2723
Genes (46): ZNF569, SOCS7, ACAD8, CMIP, TTL, NRP1, HIVEP2, APBB3, CPSF7, CNN3, LMO2, SLCO3A1, ZNF385A, CEP170, KRT15, RAP1GDS1, MAP3K12, PRKCD, MFGE8, DDX39B, BCLAF3, ZNF398, ELL2, YPEL4, NDE1, CYB561D1, WDR82, CREBZF, CCNY, STK24, ANKRD37, KCTD20, DIABLO, TOX2, KIN, MMP10, PCDH1, MKNK2, SYMPK, TYMP, SNX14, UVSSA, STX16, RB1, SGK3, SLC35E2B

Column: pcbi.1010761.s009.xlsx-Epi_GEMs-V2724
Genes (45): USP19, NR2C2, BCL2L1, TBC1D10B, HSPB1, ZNF836, ZFR, HCFC2, RBM48, STRN3, KANSL1, FOLR3, YLPM1, CSNK1G3, ZNF266, COL9A3, IL4R, TRPS1, TNFRSF18, STRADB, ERMAP, SPINK5, SMG5, PHLDA2, MTHFSD, FBXW11, PATJ, HSPBAP1, IL6, ABHD5, METTL8, NUFIP2, MAP2K7, ARID4A, NSMAF, TMEM131L, ZNF414, ZCCHC3, MTERF2, KDM4B, ATP13A2, PSEN1, COL17A1, THAP12, RHEX

Column: pcbi.1010761.s009.xlsx-Epi_GEMs-V2725
Genes (46): MPPE1, IRF2BP2, CNEP1R1, PGAP3, FBXO44, PRKD3, STAM2, RPAP1, ARPIN, TUBGCP2, GRN, UBE4B, RIPK3, BTBD7, LMBR1L, CDH11, SHLD2, CNOT9, LIPT2, HEXD, ZNF385A, RLF, RABL2B, SP140, ZNF431, SERPINB5, RASD1, ASPN, TMPRSS6, TEPSIN, TOP3B, PCMTD2, PMP22, SMIM8, ZNF10, PMCH, CDADC1, DIAPH2, ZNF738, CNBD2, CSF1R, RAMP2, IRS2, CRADD, UCN, TYW5

Column: pcbi.1010761.s009.xlsx-Epi_GEMs-V2726
Genes (45): AGO4, QSOX1, RUNDC1, PLVAP, SELENOP, TLE3, RPS29, ZNF606, ABCD1, ZNF230, AGO3, PIGN, ZSWIM6, CMTR1, SAMD8, SNRNP48, ZNF227, MAU2, SPINT2, NAPEPLD, QTMAN, CBX7, ZNF839, USP10, NSMAF, C18orf32, TAF13, ZNF148, UBR2, STC2, CBR4, EDN1, MRTFB, NBPF11, MAN2B1, CDK17, LAMB2, ATXN7L1, ZNF121, TMEM191C, GADD45A, CALHM6, S1PR5, MUCL1, EGR1

Column: pcbi.1010761.s009.xlsx-Epi_GEMs-V2727
Genes (47): PAXIP1, MTFP1, RAD1, MIGA1, KBTBD3, CD200R1, CSAD, WDSUB1, TET3, NPLOC4, PIK3CA, NUDT7, WDR7, RRM2B, NRDE2, NAF1, ARHGAP17, ATG16L2, POU2AF1, RHOU, ZGLP1, LRRC8C, DCLRE1C, TAPBPL, CHD8, MINDY2, TET2, PDK3, UBE2V1, FIZ1, SQLE, H2AC8, PDPR, PDGFRB, VAMP1, ADAMTS1, RNPC3, TNRC6A, DUSP22, POLM, PPP1R3D, BRPF3, TFCP2, ASCL2, NKAPD1, PLCG1, CALHM2

Column: pcbi.1010761.s009.xlsx-Epi_GEMs-V2728
Genes (44): TTC32, ZBTB1, SLC20A1, MAGIX, CMPK2, LRRK2, WDR6, TMTC2, VPS36, PAPOLG, KRT5, ZBTB4, TMEM267, ATXN7L1, IRF7, TIPE2, RNF4, AKAP11, RIGI, CCL19, UBE4A, FSD1, CSNK1G3, MOB1B, WDFY3, MOAP1, METTL16, BOD1L1, CSKMT, ZHX3, ZNF407, SERPINB8, PRPS1, ERGIC1, CUL5, GPALPP1, MORC3, TUT7, BLTP3B, PCNX1, ZBED5, KLHL18, BAG3, PDLIM3

Column: pcbi.1010761.s009.xlsx-Epi_GEMs-V2729
Genes (42): ZC3H4, NFATC2IP, ELF4, UBR3, RND1, CDK19, AGR2, FSD1, NXPE3, FBXL4, SSX2IP, ZNF398, TRERF1, CCL20, FGF4, SERPINB2, TPPP3, SLC25A44, ARHGAP27, REV3L, TBP, SETD1A, DDIT3, ZNF263, TMEM116, ZNF335, AGTPBP1, EXOC8, LTO1, RAB33B, APOBEC3H, MS4A7, GPHRB, ZSCAN12, TK2, FANCA, IGSF6, RABEP2, OBI1, APOL1, LMTK1, TOGARAM1

Column: pcbi.1010761.s009.xlsx-Epi_GEMs-V2730
Genes (46): GTF3C1, USPL1, MFHAS1, MATN3, PMAIP1, SC5D, SEC24C, DST, WDFY4, ADAM17, INSR, NTS, PPTC7, RPRD2, HPS1, LYSMD3, RCHY1, GPA33, ULK1, CXCL10, PLA2G6, PTPRJ, EVI5, LY6K, ZNF790, NMB, SKI, UBE2C, GALT, ELMO2, R3HDM1, SOS2, FMNL3, RPS3, RIC1, C1orf56, CCDC18, GPS2, TFR2, CBLB, TNFRSF13C, MAGT1, CWC25, ACP6, PTHLH, TNFRSF12A

Column: pcbi.1010761.s009.xlsx-Epi_GEMs-V2731
Genes (44): RNFT1, ZNF780A, KHDC4, PXYLP1, TRAPPC10, ANKRD36, ZNF124, KIF13B, RC3H1, DDIT4, ATOSB, HYCC2, OAS1, TRMT2B, KLRD1, RGP1, PRKCB, NBAS, FCGR2A, AGAP4, RNF125, CEMIP2, TMCO6, MITF, TIRAP, FOSL2, AKAP8, YJEFN3, DIABLO, SNIP1, SEMA4F, CHN2, NEFL, MFSD8, EID3, B4GALT5, LRG1, ZMYND8, SBF1, WBP1, HECTD4, HP, PRKAG2, APBB1

Column: pcbi.1010761.s009.xlsx-Epi_GEMs-V2732
Genes (43): LSR, ZCCHC3, TAF1, UPF3B, RHOB, NLRP1, BTBD7, FCGR2A, LIX1L, H2AX, LIPT2, WNT10A, PIAS2, ATG16L2, DDI2, SPARCL1, CENPC, FBXO32, GSR, ZC2HC1C, BCL2L11, FNIP2, C12orf60, SARDH, TCF20, ZNF92, ZNF562, NTRK2, MSLN, SPRY1, GPR155, AFAP1L2, SH2B2, KRT18, TAF1A, STAU2, TIMD4, UBE3D, CTDP1, CALCOCO1, EIF3C, HMG20A, PHTF1

Column: pcbi.1010761.s009.xlsx-Epi_GEMs-V2733
Genes (40): ECD, POMT1, SSX2IP, AURKB, SNAP47, KMT2B, GSAP, POLH, RBBP5, SLC36A4, HSPA1L, PIM2, ST3GAL2, MAP3K11, NNT, TTC21B, PSME4, ANXA3, VPS50, ZNF76, UGGT1, PHKB, DZIP3, PEX6, RUFY1, MRPS24, TARBP1, PRMT2IP, TENT2, PLAC8, FABP4, ATXN1L, ATM, THY1, KLHL12, ETFDH, CLEC12A, NICN1, ERCC6L2, RPS29

Column: pcbi.1010761.s009.xlsx-Epi_GEMs-V2734
Genes (45): ZNF345, KLHL27, CAAP1, NADSYN1, RPS3, TMEM181, AKR1C2, AQP9, C18orf32, SAMD9, NBN, BNIP3, SMIM8, ARK2N, PANK2, RNF111, ACAD8, ZNF211, LYL1, LDLRAD4, FLVCR2, ZNF678, PDZD8, ZNF280D, RAB9A, LMBRD2, IRAK2, MLKL, SAMD1, MARF1, FCGR2A, SLC30A4, TMEM168, ZNF200, TOP3A, PRR5, FAM76A, ARHGAP35, DYNLL2, CTBS, C1QA, CERK, GLCCI1, ZNF41, RALGAPA1

Column: pcbi.1010761.s009.xlsx-Epi_GEMs-V2735
Genes (43): INO80D, TFRC, S100A2, BCL3, RRAGB, FAM217B, GJB2, DOCK5, GALK2, ZFPM1, MAN2B1, AGFG1, H1-2, ENPEP, SMNDC1, ORC2, QRICH1, METTL8, PEX1, CMC1, SPOPL, RALGAPA1, MMD, DHX57, CLEC16A, PTPRS, LRP1, C1QTNF3, PHLDA2, PIBF1, DHX8, AMFR, CERK, PLPP5, ABHD17A, ECD, LMOD3, APOL1, DYNLL2, CIPC, TFDP2, MMP2, IGF2

Column: pcbi.1010761.s009.xlsx-Epi_GEMs-V2736
Genes (46): SLC35E3, BTG2, AP5B1, ABLIM1, FOXO1, FBXO48, TRIM66, TRAPPC14, FDXACB1, ZNF770, PM20D2, ARIH2, KLF7, WDR59, ORC4, MSC, IRAK3, BLTP3A, PITPNM2, ATP10D, DYNC2I1, YPEL1, CLCA2, PUM1, LRRC27, SIRAL2, TASOR, ERMAP, GCNT4, ALG6, UBOX5, SYNE3, ATP7A, RGS3, PSD4, ABCA5, SYNGAP1, GLIPR2, WFDC1, IRAK1, TRMT6, SGF29, TNFRSF10D, MED13, PRKCH, PAQR3

Column: pcbi.1010761.s009.xlsx-Epi_GEMs-V2737
Genes (46): PPP1R3F, ARSA, TAF6L, ZNF26, LYRM9, ZBTB7B, MED29, APOOL, STAU2, CFH, LIMD1, MTMR12, TSLIG2, PLAUR, RALGPS2, SRF, ZNF398, ARHGEF26, RAB33A, ZSWIM8, PHF8, ERRFI1, FCRL1, RBM43, FAM193B, DEFB1, SSX2IP, TLE1, SUPV3L1, STX1A, THAP7, KIAA1328, VRK3, NFE2, SERPINH1, ZNF441, ITPRIPL1, GJA1, ESAM, SEC24D, USF1, MIGA2, SLAMF6, RAPGEF2, PIK3CD, MAU2

Column: pcbi.1010761.s009.xlsx-Epi_GEMs-V2738
Genes (45): RAB2B, POLH, ANKHD1, RBM12B, ARID1B, GPR155, ORC4, GBA2, HUWE1, TRAPPC2, KIAA0232, ZNF362, RC3H1, CXXC1, ABHD5, AXL, USP36, NBR1, KIAA0825, ABCA2, WDR7, IKBKE, STAM, HAMP, FICD, UIMC1, ZNF28, DIPK2B, SEL1L3, CHIC1, USP32, SETDB2, RAB4B, AKAP8L, CAVIN3, PHTF1, SLC2A13, CUL2, ORC2, MSR1, KRT7, ATE1, CD70, AMDHD2, HDDC3

Column: pcbi.1010761.s009.xlsx-Epi_GEMs-V2739
Genes (47): NPC1, PAFAH2, NAA25, TRIM73, ATF2, CMTM4, AP5B1, TRMT10B, ENPP5, TMEM192, PLAT, SEC24C, SFN, ZNF764, DCAF15, CBX7, H1-3, COLEC12, RAB30, TMEM41B, FAM217B, NSUN6, WDR82, MMGT1, VMO1, HILPDA, DAB2, FAM91A1, NSF, SLC2A4RG, ZNF808, TMEM200A, VPS13A, AARSD1, MDM4, MARF1, ARHGEF26, ANO6, MT1H, TMEM120A, OTUD7B, SDR16C5, EHMT1, SAA1, NUP107, ZNF587, PANK3

Column: pcbi.1010761.s009.xlsx-Epi_GEMs-V2740
Genes (38): ZNF394, STX17, RAB33A, MRNIP, ERCC6L2, USP51, ZC3H18, ZFP62, PXN, KYAT1, DBF4B, ZNF134, NECTIN4, MAVS, STXBP5, GKAP1, TRAK2, VCAN, RHOJ, TNK2, ORC2, EXOG, FSTL1, BCDIN3D, XRRA1, ZNF516, ACSS2, USP32, MSL2, TMEM267, EPAS1, MTERF2, NCOA4, NR4A2, SLFN13, UGCG, IRF7, FNIP2

Column: pcbi.1010761.s009.xlsx-Epi_GEMs-V2741
Genes (40): CCL20, CD302, FBXO28, GTF3C1, TGFBRAP1, DUOX1, PRMT2IP, SLC7A6OS, CLEC4D, FIG4, FAM184B, NLRX1, R3HCC1L, MOAP1, ACP5, LSR, FBLN1, IKZF5, ITGAE, CFB, RAPGEF6, DUSP4, PRKX, STX1A, RBM48, HIPK3, SEC24C, S100A12, DNAAF2, GKAP1, PAPOLG, PRKD3, ZNF74, ATAD2, GSAP, MMP11, STK38L, ZNF775, HBA1, CHMP6

Column: pcbi.1010761.s009.xlsx-Epi_GEMs-V2742
Genes (40): HSPA1A, RETREG1, SPTY2D1, EDN1, ARMC5, FHIP2A, IRF2BPL, AK5, MICB, AFTPH, CUL2, NEK8, PGLYRP2, MPZL2, HUS1, SETD2, NUP214, FCGBP, BLVRB, CASD1, TNKS, ANKRD52, PMEPA1, FAIM2, BLOC1S3, RPRD1B, TMLHE, KBTBD3, ING1, NBPF3, GOLGA8B, AP4B1, MTMR3, KDM4C, CCDC28A, MAN2B1, VPS8, ABHD13, STIM1, VPS18

Column: pcbi.1010761.s009.xlsx-Epi_GEMs-V2743
Genes (47): RAB5B, EPHX2, TRIM21, KICS2, MMGT1, PHLPP2, RASA3, NR3C1, RFX5, ZSWIM9, PHKB, TMOD1, ACTR3B, UVSSA, ZCCHC10, PTMA, GCSAM, CSRP2, MMS22L, CSGALNACT2, FHIP2A, SUGCT, ZFYVE16, SPINT1, SCRN2, DZIP3, DGAT2, ARHGAP35, DXO, SRF, CLEC7A, POLR3E, SAMD10, TP53I11, UBR4, RECQL, BTK, FAS, FSCN1, MOSPD2, ZNF75D, LRRC8C, SENP5, HERC1, ZC3H4, YY2, VWF

Column: pcbi.1010761.s009.xlsx-Epi_GEMs-V2744
Genes (43): SEC24A, RSKR, VPS18, MAP3K5, BEX2, MAML1, H2AZ1, UBXN2A, AMFR, KDR, KIF13B, DUSP10, SP3, MICB, RPP21, FBXL17, SLC16A3, SHROOM1, ZNHIT6, ATR, RBM14, KRT5, LGALS2, RAB12, SYNJ2BP, LGALS3, TSLIG3B, KBTBD3, CRTC1, GIPR, NEU3, ZNF550, NPLOC4, PPM1L, ZNF44, ETV6, PITPNC1, ZNF429, SCPEP1, TTC39B, PPIL2, PALMD, ARRB1

Column: pcbi.1010761.s009.xlsx-Epi_GEMs-V2745
Genes (40): COL1A1, PITPNM2, WDFY3, METTL18, PPOX, MTMR3, HS3ST3B1, POLH, SDE2, RUFY2, MR1, NEMP2, BST1, RAB31, ZNF500, USP32, SOCS7, ZNF699, ZNF557, AGK, NCK2, TMEM87B, LTA, RCBTB2, TRIM11, ALOX5AP, SLC35E1, AHNAK2, STXBP6, ZNF253, STX12, CALHM6, ACER3, PPM1D, RBM33, SUSD6, PCDH12, STAG1, RNF44, ICA1

Column: pcbi.1010761.s009.xlsx-Epi_GEMs-V2746
Genes (44): SPIDR, RBSN, UCHL1, AMPD2, NEK4, FAM53B, ZNF169, ICE2, KAT2B, TTC38, ABHD15, TBC1D4, ARHGEF11, TULP4, OBI1, TRMT1, STAG1, HGSNAT, FOXN2, DPP8, SLC38A12, STC1, DDIT3, MEX3C, CD14, CORO7, IKBKB, STRN, OSBPL10, DUS2, MAP3K7, METTL8, PPM1A, TBC1D9, ZSCAN9, DPEP2, CWC22, ELL, BGN, DGKA, ALS2, KCNK6, FEM1C, PPP4R3B

Column: pcbi.1010761.s009.xlsx-Epi_GEMs-V2747
Genes (45): HOXB2, GNA13, LENG8, WDR26, EPHA4, FKRP, PXK, ZNF280C, RNPC3, NBPF9, OSTM1, DHRS1, BICC1, SCT, CA5B, FAS, KRT6B, COG8, CXCL13, ETNK1, RBSN, DUSP18, MYL1, SEMA3A, MED29, ZNF217, BRWD3, CXCL5, EXTL3, PAPOLG, S1PR5, CDKN2A, ZNF845, CYRIA, ADAMTS6, LEMD3, PILRB, KLK8, GZF1, TNRC18, EHMT1, STAM, H3-5, ADGRL2, MTO1

Column: pcbi.1010761.s009.xlsx-Epi_GEMs-V2748
Genes (45): MCPH1, TGFBR3L, MFSD11, SLC39A8, NR2C2, CMTM4, CD14, HECA, DYRK1A, ARHGEF7, ZNF302, SLC10A7, S1PR5, UBR3, TAOK2, ECM2, RPAP2, ACACB, CORO7, MCM5, PPP1R12B, WWC3, SYNPO2, RB1, PLAC8, CUTC, PMS1, ZCCHC7, GALNT2, ECM1, HLX, FUT4, NTRK1, NACA2, ZNF836, URGCP, KRT8, EME2, GOLGA4, RTP4, GPNMB, MYCL, LMTK2, TFE3, BMF

Column: pcbi.1010761.s009.xlsx-Epi_GEMs-V2749
Genes (44): CMC1, KLHL2, OMA1, TSLIG2, OLIG1, PDCD1, TACC3, ATF7IP, ZNF562, ZDHHC1, BRD10, PNPLA6, PDGFA, DDX3Y, NBPF14, TDRD3, MUC16, S100P, GPS2, ZNF652, MAU2, ZNF780B, VWA5A, PMS1, S1PR2, CNST, CCDC146, SIMC1, TMC5, GMEB1, TOR4A, DCAF5, ZC3H12D, CYB5R5, PDLIM1, STK32C, KRT19, FAR1, ZNF354B, TRERF1, FCGR2A, RP2, USP49, HBB

Column: pcbi.1010761.s009.xlsx-Epi_GEMs-V2750
Genes (45): HSPA2, MZF1, ELMO2, SIK3, SIN3B, CSKMT, ZNF557, PDE12, PRKACA, WARS1, CAPRIN2, DNASE1, TBC1D14, ANKRD36, FADS3, CLEC4C, LRP1, POLR2M, USF1, CITED2, ZBTB38, RGS5, ZNF417, ATXN7L1, KLK6, KPNA6, SETDB2, IER2, PNPLA2, NUP98, TBK1, VCPKMT, SENP3, FNIP2, ZBTB22, MACC1, THADA, CAPG, RNF41, BRD1, TMEM191B, HMGB2, CEBPD, SNX27, CRISPLD2

Column: pcbi.1010761.s009.xlsx-Epi_GEMs-V2751
Genes (48): DHRS3, CYB5R1, TIMP3, CEP170, BLTP1, RFNG, CXXC5, RPS29, ARMH3, ZFYVE26, MAPK8IP3, OBI1, LBH, NOTCH4, SMAD5, SOSTDC1, STXBP5, TRPM2, ZNF865, LGALS9B, DEPP1, B4GALT1, GDAP2, ABHD15, RBM45, CCL17, TUBGCP6, RDH10, CNST, HYPK, GPATCH1, SMG6, ACSL4, GARRE1, TCF7, MTRFR, TIRAP, PGF, CENPB, OXNAD1, OMA1, TUBGCP5, CAVIN3, RAP2C, GLUL, ANKDD1A, EBF1, KMT2C

Column: pcbi.1010761.s009.xlsx-Epi_GEMs-V2752
Genes (45): IDO1, STK32C, S100A13, FAM25A, SCRN2, ELP2, ZNF431, TPM2, CPEB3, FSCN1, TLR5, EXOC4, BTBD9, FCGR2A, FBXO48, TMEM260, SNAI1, DCAF1, DHX30, PPP3CB, LTBP4, RAD54L2, TPCN1, CCL5, TMEM60, ZNF506, NRAS, CLN3, RGPD5, MMGT1, SCGB3A1, SNX14, PPP3R1, KDM6A, TCOF1, WIPF2, ZNF548, CD9, IL11, ZNF318, WASHC2C, SNX18, GTSF1, H6PD, MYO5A

Column: pcbi.1010761.s009.xlsx-Epi_GEMs-V2753
Genes (46): CUL4B, TSGA10, TRPS1, KLHL12, ARID2, SETD7, MON1B, CLN8, TSPYL2, TATDN2, FOSB, DBT, FOXK1, RNF111, BICRAL, PRMT2IP, NEIL1, SSBP2, ARHGAP1, IER5, OTUD1, WDR83, THAP6, BCOR, MEI1, ZNF100, USP49, CD59, KMT5B, FBP1, YTHDC2, ZNF699, TAB3, TNK2, SPHK2, TMTC1, ZNF461, DCUN1D1, ADAT1, PIK3R1, MTFP1, MKNK1, IL1RAP, LCOR, MED13, TCHP

Column: pcbi.1010761.s009.xlsx-Epi_GEMs-V2754
Genes (41): LRRC8D, ZNF644, TRIM46, CASP2, HS3ST3B1, H1-3, NF1, H2AC6, AGAP2, SOAT1, POLR3A, SBSN, SAMD4B, JADE2, GATA2, SYNPO, CD3G, HERC4, FUT4, MOB1B, H2BC15, AGA, CD1C, KDM7A, MMD, ZNF766, SLX1A, ZNF395, CPE, CIPC, AMFR, NCOA6, CAPG, XRCC4, CALCRL, TRIM8, SAMD4A, ZNG1E, PAQR3, ZNF669, ANKRD27

Column: pcbi.1010761.s009.xlsx-Epi_GEMs-V2755
Genes (44): KRI1, TRPM2, SLF2, DCN, PCYT2, NGDN, EVI5, RCAN1, HPS1, SCAI, FRY, TRAPPC11, STRN4, ANKFY1, EHBP1L1, MAP3K1, SPTLC2, RPRD2, PHAF1, SNTB2, RBM33, TSPYL4, CMTR1, HOXB3, IGFBP4, FAM117B, ID3, GATAD2B, NSMAF, ABHD15, CDK10, MAPKAPK2, ZBTB40, FCMR, GNGT2, JADE2, SPTBN1, ZC3H12D, INO80B, CDK13, CREB3L2, NUP43, LAYN, PDE7A

Column: pcbi.1010761.s009.xlsx-Epi_GEMs-V2756
Genes (45): KRT7, POLG2, PIEZO1, THAP2, PER1, ELL2, CLU, UBXN2B, C5AR2, ZNF420, BAG5, C12orf60, MTERF1, TRIM41, EMP1, GOLGB1, HYCC2, TMEM62, CRIP2, MLLT6, CCDC71L, TMCO6, SUN1, INTS4, VPS52, ERGIC1, ZNF700, RPUSD2, NBPF11, TK2, ATOSB, UBASH3B, H3-5, IRGQ, USP20, PARP10, ZSWIM1, ADAM17, SPHK1, DNAJC16, TBC1D2B, DCAF5, RAB11FIP4, USP35, NUDT16

Column: pcbi.1010761.s009.xlsx-Epi_GEMs-V2757
Genes (42): KIF5C, SRD5A3, MTHFR, SLC37A3, FBP1, ZC3H4, BRWD3, GNG4, AGAP9, RAB8B, NBPF11, KPNA6, FSD1, ITGB8, RASGRP1, ZNF143, APBB1, ATP6V1B2, NLRP12, PI3, SAP25, ZNF44, CUL9, SAMD4A, AJM1, BORCS6, FRMD4B, INPP5K, CDK12, RNF144B, SH2D1B, IGFBP4, METTL15, VPS37B, CLSTN1, SLCO4A1, SLC4A7, PSTPIP2, UBE2W, COQ10A, RCHY1, ATP7A

Column: pcbi.1010761.s009.xlsx-Epi_GEMs-V2758
Genes (44): RCOR3, MICAL2, ANKRD36C, TOM1, ARID3B, FBXO46, ZNF277, ABCC10, ZNF121, ZNF41, S100A8, RBL1, NR4A2, HAUS3, RERE, RDH11, MAN2B1, DYRK1A, THSD1, CTDP1, TNFAIP3, CXCL10, SHROOM4, WASHC2C, ZNF518A, IL7R, CSF1, TIMP3, ITM2A, PTPRS, LYPD3, EPS15L1, FAM199X, TRAPPC9, ARSG, ZNRF2, KLHL9, FAM184A, MED29, APOBEC3F, SLC26A11, ANKRD44, ZNF844, DHX57

Column: pcbi.1010761.s009.xlsx-Epi_GEMs-V2759
Genes (47): ZNF605, BCAT1, B3GNT5, SSBP2, MDC1, RNF125, NDST2, LYG2, CLMB, TFE3, POGLUT1, ABCD1, KDM5C, RBMXL1, MTM1, RAB3GAP2, TMEM191C, ITGB4, IVNS1ABP, IQSEC1, VIM, QRSL1, IGFBP2, PBX2, GOLGA8B, ADTRP, IDE, CLCN6, CCDC57, ZNF606, EHMT1, SPTY2D1, RNF130, MAN1A1, CCNA2, ZBED6, SNRK, RAD17, TASOR2, SNX9, HOMER1, HPS4, LRRC14, NBAS, TASL, ARL17B, TP53I11

Column: pcbi.1010761.s009.xlsx-Epi_GEMs-V2760
Genes (43): ZXDA, TMUB2, SCEL, KLHL2, NSMAF, RHOQ, SGSM1, CCR6, ASS1, ANKRD17, TPD52, MOAP1, BAG5, RASSF3, HILPDA, DDX60, ISG20, HLX, ZNF26, MOB1B, GNB5, MTMR12, STMN3, SSH1, HECA, ARID1B, PHKA2, HDAC4, PPIL2, SLITRK4, WDR7, SDR39U1, PAXIP1, C15orf40, ACSL4, PITX1, FKRP, PITPNM1, ZNF274, ZFYVE27, DENND1A, TPM1, TNNI2

Column: pcbi.1010761.s009.xlsx-Epi_GEMs-V2761
Genes (50): CDKN3, GZMA, C1GALT1, PDS5B, ZNF398, FAM91A1, PF4, XPO1, KLHL6, ZNF335, ZNF487, ICOSLG, CDH13, REV3L, TTLL3, NSUN6, RPS6KA4, TRIM59, PRKACA, LUM, TTC31, SEMA6B, CTSD, TBP, MRPS31, QTMAN, PRR7, SPIN4, PITX1, CTLA4, AGO2, NR2C2, PARP10, CRY1, ZNF518B, EML2, ZNF274, ZNF638, SPTLC2, ATG16L1, MRE11, ZBTB1, SLC35E3, ZNF329, SNX18, CEP192, PIK3CD, DENND6B, AXIN1, ZNF184

Column: pcbi.1010761.s009.xlsx-Epi_GEMs-V2762
Genes (48): ZNF16, GOLGA8A, TAF1, SGPP1, ZC3H12D, ZNF526, MZF1, CSGALNACT2, POLRMT, MSH3, SMCR8, LIMD1, ABHD5, NCOA4, METTL15, ALDH5A1, ZNF302, ZC3H8, INPPL1, NFIL3, ZNF317, ZNF12, SCRN2, CXCR2, PDLIM1, SLC45A3, GPR18, LRRC37B, CDKN1A, COG2, MBNL3, TNFRSF10A, IRF7, NSF, EIF4E3, TMEM60, VHL, STAT6, CHCHD6, ABCD4, THBS1, DHFR2, BMPR2, MED26, SLC24A1, TRUB1, MXI1, KIAA1328

Column: pcbi.1010761.s009.xlsx-Epi_GEMs-V2763
Genes (46): HEXD, YY2, CCDC30, NEU1, MAP4K4, TFE3, KLRC2, CNOT9, TPK1, ASPSCR1, DENND1B, SPRY1, BLTP3B, ZC3H12A, SLC35E2B, TTC38, PLEKHO2, LEMD3, ADAMTS6, PPM1F, C10orf95, XYLT2, TDRD3, DTX3L, NRGN, BRF1, NUP210, ULK3, SEZ6, DFFB, ANKRD35, CCDC80, FBXW7, CYP2R1, FBXO34, SLC8B1, SLC10A7, KDM4C, BTBD7, MBOAT7, VPS39, TECPR1, TCHP, ADCY7, TIMD4, POLR3A

Column: pcbi.1010761.s009.xlsx-Epi_GEMs-V2764
Genes (45): PDLIM3, TAF4, VWA1, VPS39, MAPDA, PPP1R3B, NBPF15, HSPB1, CEP126, ZBTB25, CSNK1G3, GFOD1, P4HA1, FGD3, MID1IP1, USP38, CERK, KLHL27, LRP2BP, SLC39A10, SCO2, ANO9, SGSM2, TCEAL9, EGR3, LAPTM4A, LGALS3BP, MAD2L1, DIABLO, ANGPTL4, DIS3, EIF3C, ENPEP, TBC1D20, MTF1, TNNT3, SERAC1, EDN2, HERC3, ZBTB14, RAPGEF1, TMEM191C, ARHGEF3, CHRNB1, MAP4K2

Column: pcbi.1010761.s009.xlsx-Epi_GEMs-V2765
Genes (44): ITIH5, ARIH1, RUFY2, MUC1, GASK1B, SNX29, ARHGEF7, ZBED2, CLCN5, CUL9, BCL2L14, ZDHHC20, SMAD1, FDCSP, RAB37, ZNF142, COQ10A, SCAMP1, CSNK2A2, OTUD3, DDHD2, C11orf71, WAPL, FZD3, FKRP, CD81, THAP6, TRMO, MASP1, ZNF224, PURA, ATP5MGL, STK39, ATP6V1E2, SULF1, HSPA1A, DNAJB4, SNX27, CYBRD1, P2RY11, SERPINB5, RNF43, TMEM63A, RAB9A

Column: pcbi.1010761.s009.xlsx-Epi_GEMs-V2766
Genes (46): DIABLO, ITGAE, TREM1, RAPGEF1, FEM1B, ZEB1, TRIM13, KLHL18, SUPT6H, HBA1, ZNF350, PGGHG, CWF19L1, G0S2, LTF, MEPCE, CDADC1, ZNF318, SNAPC1, RFX2, POSTN, ZNF227, SKI, ZNF559, SEC24B, TBC1D19, ZNF316, SOCS7, TOP2B, ZNF345, ATXN7L1, RAB33B, CDK12, NUDT16, GSN, FKBP11, TAMALIN, GALNT2, NEMP2, DIS3, TRAK2, RELL2, FBXO48, SLC27A3, SHROOM1, ZBTB37

Column: pcbi.1010761.s009.xlsx-Epi_GEMs-V2767
Genes (47): SLC7A6, THEMIS, XKR8, MAP1B, CGAS, CKAP4, NAA25, PUS10, TAGLN, FOXP4, CEP250, JUP, RCOR3, ABRAXAS1, MIB1, ALG12, LYPLAL1, POGK, TMEM87B, ZFYVE16, MIEF1, UGDH, SPNS2, PRKAA1, SLC9A9, VCAN, POLI, SNIP1, C11orf96, HCFC1, PGAP1, ARHGAP27, AGK, TMEM45A, VCPKMT, EPS15L1, RPGR, TBK1, ZNF557, SAMTOR, PIK3R1, TMTC2, IL1R2, DNAJC10, REXO1, DDX19A, ZBTB48

Column: pcbi.1010761.s009.xlsx-Epi_GEMs-V2768
Genes (45): SNX27, QRICH1, SPEN, BCAS3, SIMC1, HERC3, CD81, CYB5D2, ZFC3H1, RBM26, GREM1, ANKH, BAZ2B, XRN1, CAMK1D, MNT, RCBTB2, NREP, ZNF514, CEBPA, FHIT, ANTXR2, HPS4, PSD4, TMEM191C, FCGBP, ZNF10, GDF15, EZH1, TTC33, DDIT3, ACSL1, SLC36A1, ENTPD1, VCL, RPP21, TMEM245, HRH2, TMEM260, OSBPL10, TIAM1, DNAJB1, SH2B3, CSGALNACT2, MATN2

Column: pcbi.1010761.s009.xlsx-Epi_GEMs-V2769
Genes (43): ELL, RNGTT, SNRK, STARD4, BDP1, NEMP2, ARL4C, COL4A1, IL1R2, UFL1, CTHRC1, PCNA, POLH, PIK3CB, TFF3, SEMA3C, BICRAL, RGS2, HIF1AN, SLC16A4, UAP1, PLAGL2, HSP90AA1, HUWE1, RAB33B, KCTD21, POC1B, BCAS4, SGMS2, SLC43A1, LINS1, HSPA1A, ST3GAL5, HEG1, ADRB2, STAMBPL1, FKBP15, METTL18, SERTAD3, TGFBRAP1, HMBOX1, TBPL1, PRKCD

Column: pcbi.1010761.s009.xlsx-Epi_GEMs-V2770
Genes (40): COP1, ZNF571, S100A13, UGCG, MAP3K1, ETFBKMT, SLC38A7, SOAT1, PCID2, HMG20A, SUPV3L1, ZNF747, DGCR8, CXCL3, MED16, CASS4, TUBGCP4, OLFM2, MRPL38, PTPRG, C9orf72, THUMPD1, POLM, PPWD1, INAFM2, SNTB2, CBFA2T2, COG5, EXOC3, CENPF, RNF141, SLCO3A1, SHC1, FCER2, AUTS2, MDK, RNF44, GNG2, MED17, CCND1

Column: pcbi.1010761.s009.xlsx-Epi_GEMs-V2771
Genes (36): NACC2, PCED1B, ZBTB10, EXOC1, DIDO1, FEZ1, PROCA1, ADAT1, TRIM4, BCAS4, SNRNP48, ZNF787, PTN, SGSM2, FAM76A, SKI, ICA1L, USP10, TOM1, ZNF546, USP36, KIF13A, SMPDL3A, SRGAP2B, DOT1L, PDIK1L, LPCAT1, MAGIX, MDFIC, FHOD1, STS, PPP4R3B, ZNF480, AGO4, ZNF445, RUFY2

Column: pcbi.1010761.s009.xlsx-Epi_GEMs-V2772
Genes (46): PPM1L, ZNF738, GATAD1, RAPGEF1, FRAT1, PRKACB, SPATA20, GCH1, NRP2, PBX4, KRABD5, ARHGEF2, MAL, STIM1, RAD51B, PCSK5, APOOL, GLIPR2, EXTL3, HYCC2, MTMR1, PAPPA, WWP2, PRMT2IP, IL4R, NUP214, AP1M1, CPEB2, SUGCT, ZNF331, CXADR, MAST3, SMIM1, ZNF816, WIPF2, CRADD, EMSY, PPP1R3D, AGK, DYNC2I1, MFSD8, TOP3B, HNRNPLL, ZNF615, ANKDD1A, ATOSA

Column: pcbi.1010761.s009.xlsx-Epi_GEMs-V2773
Genes (48): ULK4, FUCA1, WASHC1, ADGRL4, GALNT6, IL6ST, NSF, SERAC1, CASD1, CKB, PRR4, UBASH3B, ADARB1, RPS6KC1, ARHGAP17, LATS1, C6orf136, FRY, TFEB, SENP1, TRIB1, RPRD1A, IGFL2, ACOT4, RASA1, FGF4, PNPLA2, ZC3H10, ENGASE, LIPA, TRUB1, MAST4, ADGRF5, SYNJ2BP, SPOP, BCAS4, FMR1, NXPE3, BDP1, EPS8L1, DENND3, ZNF506, MPPE1, TBL1X, CHORDC1, LAMP5, SPRR2A, TIGD7

Column: pcbi.1010761.s009.xlsx-Epi_GEMs-V2774
Genes (42): INAFM2, C3, RFESD, SDE2, ATXN7, HDIP1, TRAPPC10, MACIR, GPHRB, SPRR3, CDKN2D, TOM1, CXCL17, TMEM106A, CH25H, SETD1A, ID2, MPRIP, B3GNT5, ALG12, ALG6, COL7A1, CCDC159, WARS1, ZNF624, VPS41, ETFBKMT, MED13, EPB42, ATP9B, SLC6A6, PYGL, ARID3A, NHSL2, SEL1L, CDKN3, KCNMB3, GSAP, MPHOSPH9, JADE1, SNCA, RANGRF

Column: pcbi.1010761.s009.xlsx-Epi_GEMs-V2775
Genes (41): ARL14EP, TESC, VPS18, VPS41, FBXO46, CXADR, ZNF302, PHTF2, MT1G, LINS1, CLCN7, TBL1X, ACBD4, CD36, RBM43, GPR27, RPS3, C19orf33, RAB11FIP2, KIF13A, DHX38, SPTLC2, KIAA2013, FEM1B, ZNF595, MSMP, LATS1, PMAIP1, NPEPL1, SYS1, TSLIG3C, PLEKHH2, SUGCT, ATP6V1B2, DUSP23, TAOK1, DDX19A, ZSWIM4, ATG16L1, TSPAN4, ULK1

Column: pcbi.1010761.s009.xlsx-Epi_GEMs-V2776
Genes (46): KLK10, FBXW4, INKA2, CBX4, CUX1, CNNM3, THADA, RHOV, LAMB1, ERRFI1, POGK, TMLHE, RBM45, ZNF484, LMBR1L, KLC1, TRPM7, AXIN1, PRKRIP1, PHTF1, KIAA2013, MALL, NOCT, PIAS3, ZNF75A, CDK11B, RARRES1, GALNT6, TSPAN4, FNIP2, ZNF875, HECTD4, TMEM33, ITGA1, GRB10, PRKACA, BTN3A1, KYAT1, INAFM2, OGFRL1, ALKBH6, PCED1A, CCDC142, HAL, TBCCD1, CPSF2

Column: pcbi.1010761.s009.xlsx-Epi_GEMs-V2777
Genes (45): KIAA0513, AGO1, DSC2, KLHL9, IFIT2, HEMK1, SORT1, ZNF571, GIGYF1, TKTL1, TPRN, MTMR10, CXCL14, MYL2, PRAM1, AMDHD2, SEPSECS, MCM7, ZSCAN26, NOTCH4, TMEM191B, PTPN12, MYO15B, ABR, FLT1, BLTP3B, COL10A1, ZNF333, UNKL, ANKRD44, PPM1D, HDAC4, CDK1, HAUS2, OXNAD1, STAG1, NR2F1, KCTD18, MMAA, MLXIP, SYT5, MAML1, AKAP8L, FLCN, NRP2

Column: pcbi.1010761.s009.xlsx-Epi_GEMs-V2778
Genes (44): PIGB, ARNT, PNPLA2, ZNF606, TMEM182, RC3H2, ARSB, SMCHD1, DRC8, ARHGEF6, ATP6V0A1, EPHX2, BLTP3B, NINJ2, RPS6KA5, TXN, NUFIP2, CXCL14, MCM5, MBOAT7, SMCO4, ZNF143, TOB1, ANAPC1, HES1, ZNF324, BCOR, TYK2, ZNF571, TDRD3, MORN3, POLH, WHAMM, CSF1, PDE4DIP, ING1, TTLL4, CPE, ZNF8, DNAJC13, ZBTB25, SLC9B1, TMEM209, ATXN7L1

Column: pcbi.1010761.s009.xlsx-Epi_GEMs-V2779
Genes (44): EXOC4, ALS2, RFNG, TTC16, GSAP, ZNF646, HCFC2, MON1B, PRIMPOL, SPTLC2, G2E3, LRRC32, CABIN1, ETS2, ABHD10, NIBAN1, TOB1, SLC9A6, MICB, RDH11, ERP27, SLC9A8, C12orf76, TMEM164, EXOC2, ZMAT1, PPIP5K2, C2orf76, ZBTB1, RC3H2, ZNF234, RECQL, RARRES2, ZNG1B, TNFRSF21, YBX3, GGA3, CD24, HOOK3, UBQLN2, PHLDA2, RNF214, TOGARAM1, SLC27A3

Column: pcbi.1010761.s009.xlsx-Epi_GEMs-V2780
Genes (43): UBOX5, SLC18B1, ZNF414, SLX4, MMP17, RAD17, PELI2, CABIN1, MAP3K12, FCRLA, SYTL3, LDB2, FGL2, C2CD2L, UGGT1, RFXAP, BBS9, SHLD2, NFAT5, FOXO1, ACKR4, ABCA1, GARRE1, KRT7, GAS6, STRN4, H1-2, ZBTB24, ZNF595, MSL1, CREB3L2, CD83, AP1M1, RALGDS, SNTB1, TSC1, DIS3, ZNF44, MTERF2, RNPC3, UBE4A, RUNX3, MARCKSL1

Column: pcbi.1010761.s009.xlsx-Epi_GEMs-V2781
Genes (45): TRERF1, KLK10, SFXN3, KIF20B, TBC1D31, ZFPM1, FOXO4, LPCAT4, STAM2, SNAP47, ATOSA, BICC1, TARS3, ZSCAN16, RESF1, CPSF7, CD9, NCOA3, AGL, EMP1, DPYD, NAA40, IFI44, LTC4S, ICOS, SLC23A2, ATAD2, NAIP, HES1, SPATA2L, SLC25A53, FSTL1, TCTN3, THSD1, PTGS1, EID2B, TTL, NUP98, PRKAB2, ASCL2, TUBE1, ZBTB49, SIDT2, MINDY2, DPT

Column: pcbi.1010761.s009.xlsx-Epi_GEMs-V2782
Genes (42): TBC1D10B, MBD2, PIGG, FBXL4, COX18, HPS1, UVSSA, VPS13C, CXorf38, CMTR1, C12orf75, CHML, ARL11, TOB2, APOBEC3C, BNIP3L, BMP2K, VCPIP1, ZDHHC18, CDYL2, PXDN, HUS1, PIK3CD, DENND10, PIK3CB, ZBTB10, C1orf162, ACTA1, MYBL2, ZNF267, AKR1C3, ZNF680, SAXO6, CCDC32, ZBTB11, WDR54, ZNRF2, FAM43A, MTMR11, OXSR1, FAM217B, TMPRSS11D
